Source: Rummagene, which extracts columns of genes from supplementary tables. Genes are given as human symbols even where the study used another organism, and not in the table's order.

Genes (1699): COMMD3-BMI1 ASGR1 CLCN3 TMUB1 MAEA SULT1A1 PDRG1 MCM3 MAPK12 NDUFB3 CACYBP NELFCD CHD2 MCMBP RBM7 THUMPD3 BAZ2A RPL31 EIF1 ERGIC1 CRELD1 JAK1 VAT1 RPS3 FITM2 TM9SF2 NAT10 PPP2R1A AKT1S1 CTDNEP1 CNP FXN HSP90AA1 RPS15A RPP30 NDUFV2 WDR1 ZNHIT1 RAF1 MARCHF5 QARS1 GTF3C6 RPL35A GNPAT TMEM59L POLR2C NDST1 FKBP10 MRFAP1 CPVL POGK EEF2KMT MYL12A TARDBP ARF1 TF ETS2 NARS2 ASDURF ACSL3 S100A16 UBP1 KEAP1 GRWD1 DDX41 REV1 MTCH1 SERPINF1 F10 G3BP2 RANBP1 RPL13A CBX4 MT-ATP6 WRNIP1 VTN TRIB1 MCM5 PDIA4 ACAT1 ADI1 CRELD2 SRXN1 ETFB HUWE1 SLC29A4 TMEM14B UBE2H HACL2 PABPC1 SMPD4 ANXA5 SLC35D2 TMBIM1 STUB1 GTF3C2 MKNK1 LAMTOR1 C8orf82 MAZ LRRC61 NUPR1 EIF3L TMCO1 MAPRE2 COX5B ETV5 AGGF1 COMMD8 DUT SDHC TNFAIP1 PCSK9 HMGCR TRAM2 NUTF2 CNPY3 AASDHPPT RBX1 BTBD2 PTRH2 CPD HOMER3 RPL27A EPN1 PYGB PSMB4 LRRC8D GRAMD1A UQCRFS1 SNRNP27 CKAP5 RUSF1 PIGY RPS16 PRR5 MTHFD1L SLC35A2 CLTB SCO2 ACTR2 TM9SF3 MKKS RAD23B KRABD5 LARP6 UBE2A CDC42EP1 MAPK6 CIRBP TYRO3 TSPAN9 TSC22D3 OSMR LIPA CDV3 MXRA7 LPIN2 HIKESHI ZPR1 TPRA1 SH2B3 SOCS5 IRF3 JTB GLS CHLSN LAMTOR5 GLB1 GDI2 JAG1 RTCB TUFM TFPI RPL4 ATG2A PPP2CA PHPT1 DCTPP1 PIGG SH3GL1 CEBPG DUS1L ERBB2 CPQ TAF7 KIF1C MCAM GPX3 SREBF1 DDX17 SMOX SLC30A5 APP MAST2 NT5DC2 NDUFS2 AZGP1 EPHA2 TCIM GPS2 SERPING1 HSPA8 SDC4 ACTR1A BCAM MAPK3 FARSB TUBA1B VKORC1 NDUFS8 KLF6 UBE2S NIT1 SAT1 SCARB1 SCD CENPV TMEM37 HGS ALKBH7 DKC1 AMD1 SRSF2 RBM42 IL17RB MRPL28 ARSA TCAF1 PINK1 GCHFR SLC25A4 KHK HSPD1 SEC16A NDFIP1 ARFGEF2 SLC5A6 MRPL34 A2M MTSS2 DHCR7 HOXD1 DNAJB9 APRT NRSN2 GABARAP MAP2K2 XBP1 RALA CYP27A1 MT-CYB MTHFD2 PTDSS2 SLC71A1 RPL28 HDLBP CNPPD1 AJUBA PCK2 GPT2 DAGLB GNB1 ITGAV TP53I13 ARF5 UBC CREBL2 PMPCB LARP1B NKD1 NT5C1B-RDH14 RELN MRPL16 PDIA3 IMP3 PGRMC1 BTBD1 RAE1 SEMA4F ZFAND5 WDR6 NDUFA2 HADHB ICAM1 MICALL1 FOXA2 CDC37 ENDOG CNKSR3 GLYCTK RPL38 CREG1 PGD BCL2L2-PABPN1 AKIRIN1 RPRD1B DIDO1 ADORA2B RPL5 CFL1 RPL36A-HNRNPH2 SRSF1 TNIP1 PUS1 ICMT COMMD5 UQCRC1 H3-3B IL1R1 TMEM177 SHKBP1 GRK5 SLC7A5 ATP6V0E2 RAB17 DHX30 RRP1B BNIP3 TMEM123 RPS2 MAPRE1 PEG10 DBNDD1 RALY NDUFV1 AP4S1 SLC1A5 SLC39A6 ADGRG6 MARCKSL1 CLUH ZDHHC3 RPS12 KDELR2 NEK9 CNBP NR1H2 APTX CD74 RNF126 HINT1 NUDT21 TGFBI FBXO2 UBA52 CD24 PKN2 TSG101 GLRX3 OXA1L C3 RAB8A PLAGL2 TPP1 THAP11 HPRT1 SCAMP2 RPS21 RPS10-NUDT3 RBM14-RBM4 POFUT1 EIF3F WDR59 SLC25A32 IDH3B ZNF444 PRPSAP1 RPS14 COPS7A ARIH1 TOMM7 OAT TATDN2 LMNB2 RPLP2 ST13 IGF2 MID1IP1 RAB3D JUN SZRD1 SLC30A1 MRPL10 SLC23A2 LRRC41 RPL17-C18orf32 CD59 KLC4 EVA1A P4HB EI24 CDC42EP4 PLD3 CD276 WDR3 CCNI DLGAP5 ATP5F1B TFG SEMA3B MCRIP1 TM2D3 CENPB HTRA2 ERH ACTR6 CIAO1 SPCS1 C2orf72 PSMB2 CMTR1 GUCD1 ARAP1 PSME1 GOLPH3 MON1A TLCD3A SEPHS1 EIF5A SYVN1 COX6C CTSB TFR2 MT-ND4L AMBP RPSA UBE2Q2 WWP2 HIF1AN FGFR4 EFHC1 TIAL1 MRPL40 WTAP SSU72 PTPRF RBM22 LEPROTL1 CCND1 CHMP3 NSMF PRRC2B YEATS4 FTCD NIBAN2 GLUL HSPA9 MATN3 CHPT1 ERGIC2 A1BG HEXA ASNSD1 MT-ND5 RPS23 MBD1 FKBP4 NR0B2 BAIAP2L1 GFM1 TMSB10 TXNIP ARFGAP1 HNRNPA1 TRIM4 GLMP ZNF706 HSF1 SLC25A5 FOXK2 U2AF2 MTCH2 PHF5A RCL1 HSPA5 AURKAIP1 PTBP1 RRAGA EIF4EBP2 DEGS1 CHST13 STT3B EIF4A1 KRT18 PON2 ZNF581 CUL3 ZFR PDIA6 YWHAZ AK2 RAB5IF HP GSTM3 DPH1 PCYOX1 TGIF1 JPT2 MPLKIP POFUT2 GDI1 MRPL39 SF3B1 VBP1 RPL29 CFI ODC1 RPS10 FCGRT RPL8 H1-0 BCL2L2 ARLN TBC1D10B FASTKD2 ANXA6 STX7 SEC23A SORT1 MYL12B RABAC1 MAP4K3 ANPEP EGLN3 GTF2F1 NUBP1 SERPINA5 TMEM9 PPP1R16A FUS DCTN3 FAHD1 CARM1 GID8 B3GALT6 CREM OPLAH EEF1AKMT4-ECE2 SH3BP4 NUDT8 ZC3H18 USB1 COMMD3 ID1 KHNYN FBLN1 NOP53 MEX3C CHMP1A PSEN1 TLN1 EIF4A2 PIGT GNA12 RARRES2 HNRNPC NIPA2 COCH TPT1 RSL1D1 SUPT16H REXO2 ZDHHC24 TFB2M ATP1B1 PGK1 ACADSB SRRD TMEM129 RHOG RPL26 MIA2 CKAP4 KIF3B CLU UBFD1 TMEM43 LPAR6 MAT2A COX20 DDX20 SSR1 MPRIP UBE2Z PRMT2IP ISG15 EEF1G NAGLU PIM3 DLD HNRNPA3 ILRUN SEZ6L2 PRR5-ARHGAP8 BAG2 AAR2 TMED3 UBE2Q1 SLC2A8 PSMD8 WDR41 COPE GPBP1L1 MFF ATP6V1B2 PCSK6 ID2 LSR PCBP1 STAU1 TLE5 MAPKAPK3 HIGD2A YRDC ACOT13 SSR2 AKT1 EPHB4 TGIF2-RAB5IF TRABD NOMO2 MAN2A1 PPM1B C4BPA CDKN1B PYURF MXRA8 TST HECTD1 YBX1 RSRC2 PHYHIPL TGIF2 NUP153 ATG5 CZIB RRM2B ANKRD9 AGPAT5 CARHSP1 AKIRIN2 SLC6A14 LDHA ARPC4-TTLL3 RPLP1 ACTG1 ARF4 MYH9 RPL35 UBE2B RPL13 BAX RELA IGDCC3 OVCA2 KCTD3 ALG3 SND1 ITGA1 TMUB2 CHPF LBR RNF114 ACSF2 HNRNPH2 MED16 EIF4G2 RNF166 CS RHBDD2 AP1AR HNRNPA2B1 CORO1C SLC38A3 UBE2D2 SMAD4 RBAK-RBAKDN RPL11 POGLUT2 CTDSP1 KRT8 AEN CEP170B GALNT2 SIRT5 NDUFA13 SLC4A11 RRS1 ACAP3 AMMECR1L COPB2 COMMD9 SIRAL2 RHOB NAXD CTPS1 M6PR AIG1 ELL2 FAM168B LITAF TOX4 RNPEPL1 RPL37 ADD1 DRAP1 USP22 DSG2 ZNF580 DHX32 MT-ND3 MOB1A COQ5 C1GALT1C1 PRKAB2 RBCK1 RPS8 IMPDH2 TIMCC GPC3 SCP2 CCDC85B GRB2 LRRC24 DDX1 PSMD7 SERINC3 VEGFB SEPTIN2 CLCN7 NECTIN2 PABPC4 ACOX1 ACOT7 DDX5 SARS1 AUP1 TMED7 KLHL21 PRADC1 ILF3 RPS3A ARAF H1-10 RAB15 TRIM13 TMED7-TICAM2 OGA PAPOLA MRPL3 SERPINE1 COPA TMEM87B CENPA METTL26 GALK1 NAGPA SLC25A3 TIMM17B ADK RBBP7 PTCD1 ALKBH1 GNAS TRIM28 HS6ST1 STIM1 NUDT4 MPC1 PHC2 DAG1 PRMT6 HNRNPF SEC31A BACC1 EPHX1 PCTP RFC1 ST6GALNAC6 ATF4 PPP2R2D PSMB5 C19orf25 LRRC59 ERRFI1 MAN1B1 PYCR1 ERO1A MORF4L1 MED20 MR1 SLC17A9 NICOL1 LGR5 MOGS PPP1R8 SULT2A1 ZFYVE21 WFS1 PLK1 PLIN3 CDKN1A CYCS ALB TXNDC5 SSR4 HM13 EEF1AKMT4 EBPL SLC44A1 NEK2 TIMM10B H2AZ2 EIPR1 DR1 ORMDL3 ASPSCR1 GNPDA1 TIMM8B SESN1 RPS29 AHSA1 HIGD1A ARF3 STK24 BTF3 VPS37C RPS24 RPS7 AKR1C1 RPS4X MRPL4 RDH14 SEPHS2 UBE2L3 ERP29 NT5C3B NPC2 OBSL1 ACOT2 FPGS DEPP1 TIMP3 SETMAR FBXO31 DAPK1 POLE3 ZFAND3 ALG2 FGFR1 TMBIM6 PEBP1 SAC3D1 COL18A1 PNKP HPS4 B4GAT1 FARP1 MARS2 RAD21 PPIB UBTF PTK7 ATG4B BOK NUP93 NIPSNAP2 GPX1 PRKCSH CPNE1 CX3CL1 POLRMT SUPT4H1 SDHAF2 TMEM45B OSBPL9 SELENOP PSMD9 RPS11 ARL10 SYS1 TCEA1 GTPBP2 SREBF2 PTMS PNN AVPI1 PUF60 PRR13 TPD52L2 F2 GMPPA ELF1 OCRL APOE C2orf42 CEBPB APOH MUL1 DNAJB1 GAA BLVRA MDK PROS1 SIAH2 TMEM109 KAT2A CDK2AP1 TOLLIP BOD1 INTS1 HSP90B1 ABCB8 BTN2A1 FOXRED1 DDX23 RNF139 ALG8 CALU PLOD1 ADAM9 C19orf53 ATXN7L3B SP3 PLXNB2 G6PD CNN3 GABPB1 CNOT1 TMEM127 ACY1 PTGR3 TRMT1 SEC14L1 MMD ABHD14B PSMD13 TLE1 HK2 ZNF775 CEP295 SERPINA11 DCAF11 TRIB3 PNRC1 CCT2 ARSI PKM SCRN1 FAHD2A TRPC4AP MCFD2 TBCB TUBB2A NFKBIA SCYL1 TMEM222 HPCAL1 ANKLE2 GART UCK2 KRT10 GDF15 MRPL18 USP11 TESC ETF1 AHSG ECI2 B3GAT3 NADK ATRN MST1 LRRC8A CPSF2 JMJD4 ATP1A1 TMEM259 COXFA4 SFXN5 RPS20 SYNCRIP ALDOA MTPN ZCCHC10 YWHAQ LMNA CCT5 TAB2 GJB1 ESF1 GSN IGF2R TMEM140 SLC12A4 SLC6A6 SUPT7L SNAP47 RPN1 TOE1 TRIP12 B2M FGL1 MRPS14 ADIPOR1 PTS FTH1 MAP4K4 TMEM205 PPP1CA ZNF598 ABRAXAS2 APEX1 TMED5 NRBF2 SKIC3 ACTR1B SEMA4C RNF167 CDC34 ZNF655 SEC23B ATP5F1A EEF2 LRRC20 PSMA7 CYB5B CDC42 CMTM6 ASNS HNMT SDR39U1 HSPA13 ARL6IP4 ECE1 ATP6AP1 DHX15 PAQR8 PSMD4 TAF15 RCN1 LRRC75B ABHD14A-ACY1 DCUN1D1 RPS6 PLIN2 PSAT1 WWOX TPM4 CRTAP LIME1 KHSRP SGK1 KCMF1 RBM12 GPX4 EIF3A CDC123 TGFA MT-ATP8 ALDH18A1 CHPF2 CSTB ZMAT5 CNOT11 KANSL3 AIFM1 CPSF1 FUCA1 PARP4 DCUN1D4 B4GALT3 NID1 NEDD4L TMEM248 MERTK ATP5MJ EIF6 AGT NSDHL CD7 RPS6KB2 FLAD1 ACSL1 CST3 SMIM7 RAD23A FUCA2 RNMT CTSC MAX DIABLO GANAB ANO6 ABHD12 ABCF2-H2BK1 IDH2 YBEY BANF1 PHGDH SLU7 MYC PSME2 SPAG7 GUSB DHRS2 SKP1 INTS14 HHEX TNS3 IRF2BP2 TDP1 EIF4EBP1 GLRX5 FGB NOS3 NIP7 LAMC1 WBP2 CAP1 RACK1 CLIC4 RPL12 CSRNP1 GK LDLR REPIN1 MT-ND2 C1orf122 RPL10A RRBP1 ACTL6A PAH SLC52A2 GPR107 TXNDC12 IMMT DDA1 SAE1 GTF2F2 MOCOS RPN2 CRLF1 MCCC2 SPCS3 ILK TMEM147 CYSTM1 RPS27A SRP68 CPTP SMIM15 SORD PIGC DPM2 RPL34 TRIM24 SERPINA3 CTSH RPP25L RPL19 CADM1 SNTB1 ELOVL1 DPP4 CRAT DDX18 FGA ANAPC7 WDR26 TRAP1 UBE2J2 ITIH2 RPL10 TRIM47 TSR3 LAMB1 RBM15B GGT1 C3orf38 PTTG1IP TGM2 EFTUD2 DSP PISD CREBBP PFN1 NDUFS7 GMPR2 NEK6 B4GALT5 SNORC YWHAH POLR1A ERGIC3 BCKDK MRPL58 ATG13 VIL1 NPLOC4 SLC3A2 AHCY OCLN IFI35 RPL18 AFP CPOX LYZ MIMS2 LRP10 NMT1 TMEM219 CEBPD GRINA ETV4 SEC13 TRAF7 DGCR2 RAB3GAP1 DAPK3 APOB SF1 SLC25A17 SEC61A1 MTRR KIAA0930 COL9A3 GRN HEBP1 PTGES2 PMM2 ADNP YIPF2 ARPC3 PPP1R14B RPL27 HDAC6 ARPC4 FURIN AP1B1 NUBPL SCLY ESRRA MAP3K13 TPRG1L RAC1 HS2ST1 EIF3D IPO7 BLCAP QPRT NUBP2 TM9SF1 PSMD2 NDUFS3 ASRGL1 USP1 PITRM1 SLAIN2 STARD7 BRF2 QSOX1 ADGRA3 TBL3 TJP2 RMI2 ZNF274 RPL22 CGGBP1 CCDC107 RWDD2B DNAJC5 SLC33A2 IGF2BP1 PLEKHA7 ENO2 EXT2 PNMA1 OS9 MFN2 TSPAN4 SPTBN1 LGALS3BP GAMT ZCCHC3 RPL14 CHST14 USP10 POLR2D TTYH3 GTF3C5 JOSD1 LRRC42 BCAP31 BCL2L1 MT-ND1 NCBP2AS2 ARPC2 DENND5A HLF TFE3 GTPBP3 SERPINC1 AKR7A2 ITFG1 TSC22D1 CYFIP1 RBM4 HNRNPA0 PSMC3 MAL2 PRCP DMAC2 COQ9 TERF2IP LMBR1 DBNDD2 IGFBP1 PCYT2 MC1R ACP6 APEH TXNRD1 CHCHD2 SLC75A1 GPR108 RETSAT CHTOP EEF1A1 LTBR PPDPF SLC39A4 SIGMAR1 SPPL3 POLDIP2 NONO DLAT HDHD3 MPST RPS19 AK3 ACTA2 RAP1GAP DYNLT1 PGC ATP2A2 PSME3 POLR1D DYNLRB1 VCP CDC50A TIA1 ATP9B PLPP6 PIK3R2 LMF2 GSPT1 SSC4D SLC39A13 SLC25A33 NOC2L DNPH1 MKRN1 C11orf68 OGT SCAF1 STC2 LEMD2 ELOVL6 PEA15 PELO CAPN1 PRKRIP1 SDC1 MPZL1 LMAN1 TACC1 ABHD4 SPTSSA COX6A1 CYP2W1 ENTPD6 GPAM DYNC2LI1 GPS1 ATP13A1 BLOC1S4 RBL2 RPL23 SERF2 BRK1 PPA1 THAP7 IPO9 ENO1 OAZ1 GHDC VPS4A SLC2A1 MYO1B CTSD ARF6 SERPINB1 CTNNA1 CCDC106 DAZAP1 PA2G4 EIF2S3 ITGA6 CALM2 ARCN1 INPPL1 SLC2A4RG HSP90AB1 YARS1 ATP13A3 TRAF4 EML4 CDC20 DDX42 MPHOSPH10 NARS1 CAPNS1 UBAP1 ANP32B CD46 SAR1A ATP5F1E LASP1 COA4 AMBRA1 TMEM181 PSMC2 PIP5K1A DOLK ELP1 FADS2 YTHDF1 DPH3 CCDC86 UBALD1 RPAP1 TGFB1 CCT3 ACSS2 IPO8 MPDU1 MRPL44 MT-CO1 DUSP9 FTL INSIG2 ZNG1E PPT1 OSTC MTF2 VPS25 ALKBH5 SERPINA1 IDI1 BLTP2 RBP4 TARBP2 ZBTB38 MRFAP1L1 RABL6 SERPINE2 DUSP6 PITPNA TXNDC15 SYNGR2 SNX1 WDR5 NARF ZCCHC8 TUBA1A SP5 SLC31A1 NPM1 SLC35B1 BAMBI ZBTB2 MVK AGPAT3 PHF13 PRR7 C14orf119 CLPTM1L BPIFB2 PTPA RPL6 OCIAD1 AKAP1 GHITM PIGU WDR74 DGKG SKA2 DDB1 DLK1 CCT8 MRPL42 NR2F6 HSD17B4 MTX2 UBB FN1 MT-CO2 GPX2 SLC38A5 ABCF2 TAF1C RPL17 CIAPIN1 APLP2 USP7 SERPINH1 WDR18 ELOVL5 SPHK1 RANGAP1 EPAS1 LARP1 RPL30 PLOD2 ADH5 MTMR14 APOA1 MXD1 DHCR24 C1QBP UQCRB MTPAP ITGB1 PIGK SPATS2L TFRC LAPTM4B APOA2 RPL37A PGAP6 TRAM1 MGAT1 TNFRSF12A FGG LAMP1 ACTB C6orf120 FAM114A1 HDGF PMPCA FBLIM1 JUND GCNT2 SLC43A1 PWP1 RNF187 FSCN3 CALR PCBP2 PLCG1 AMFR RPS5 WIPI1 LETMD1 ZYX RFNG PANK2 RPL15 VAPA SLC1A4 COA3 EPS8L2 ANO10 FBXL5 CTNNB1 NBR1 CTDSP2 ITGB5 RPL3 HMGA2 HIF1A PSAP CLK1 CSK MTDH ELAC2 VWCE FASN MGAT2 LRPAP1 CIZ1 COMMD4 SGSM2 GPRC5C KARS1 RAN CA5A WAC NTPCR SIPA1 ZNF771 FLNA OCEL1 PNPLA2 KDELR3 WDR77 SNRPB UBE2E1 CDCA4 CSNK1G2 ATF3 ZFAND6 NGRN DCXR MGST1 GNPTG BIRC5 CLPP COX4I1 CALM3 S100P RTN4 BCAR1 AP2B1 RPLP0 CCNE1 CSTF1 SLC7A6 PPP4R1 ZNF140 XTBD1 CCDC57 ATAD3A ATP5ME MT-CO3 SLC39A14 LAPTM4A ACLY CPSF3 CD63 SHMT2 STRADB GPI BCAS2 MT-ND4 PPIF SLC16A3 ZFTRAF1 DDX3X BSG PCGF5 EXOSC4 CBX1 ARHGDIA SUPT5H ATXN7L3 ZC3H7A COQ8A FARSA NES TMED9 RAP2B TMEM218 EIF4B CCT7 CPE ISOC2 TM7SF3 WDFY1 LRP5 MRPL37 ECPAS CAPN15 MSRB1 FAU CCDC22 MRPL32 OTUB1 SSUH2 CDKN2A HYAL1 EIF4H PPP1R2 FKBP8 THAP4 MRPL12 FAM199X STARD10 PCBP4 QDPR WDR45B NHERF1 HMGA1 PTP4A1 IDH1 RPL24 NQO1
Column: media-2.xlsx-HepG2-Annotation

Genes (919): COX7A2L PFDN1 TPM4 SEC23IP APEX1 LLPH TPM3 C1orf122 RNF4 PMF1 KDELR1 NMT1 MICOS13 ACTL6A FDX1 HPRT1 B3GALT6 PPP2CA C11orf58 PRPSAP1 SYNJ2BP-COX16 RPS6KB2 MICU1 KAT14 SLC25A4 RRP36 ACOT7 MXRA7 GOT2 MRFAP1 CPNE1 CENPB NDUFA5 PPP4R3B GOLGA7 FOXK2 FLOT2 SRPRA NIPA2 FLAD1 MTCH1 LAPTM4A NDUFS3 IER3IP1 PCBD1 CDC42 RTRAF GPX1 ENDOG TUBB3 PLEKHJ1 FBXW5 CARHSP1 TMEM183A RBM42 ATP6V0B GHITM ATP5PB GID8 MAPKAPK2 RCN1 WARS1 DDX18 HADHB DIABLO GLRX3 NOL6 NDUFA13 HEXA RAE1 RNF167 JAGN1 FAM50A MRPL13 AKR1A1 COQ9 POLR2D PTCD3 UQCR10 MRPL22 FAF1 PTRH2 BCAP31 RBX1 MCCC2 C8orf82 RWDD1 EIF3A TMEM165 ATG5 SLC61A1 BCL2L2-PABPN1 SLC3A2 IPO7 EXT2 NUDCD1 TNIP1 FADD RBM4 MAZ RAB10 COG4 BLOC1S2 PARK7 STRAP ZNF622 SEC61A1 HSPA9 YIF1A BRMS1 ERGIC1 TIMM17A ELOF1 ALG8 ARPC2 SYNCRIP AMBRA1 ISOC1 TFRC CNBP PEMT PCBP1 DNM2 SLC25A1 SND1 CAPZA1 ODC1 AIFM1 PTDSS1 ANXA2 WDR1 INTS10 ROMO1 HNRNPA3 RPL30 NDUFAF8 ABCF2-H2BK1 ATIC SERP1 ITGB1 TFG ZDHHC4 RAB3D WTAP PSMA4 TMX2 MYC RNF7 MRPL19 CENPV ATPAF1 WDR45 GABARAP HSBP1 PPM1G ZFAND5 DLST ASAH1 HMGCR PSAP COX14 ENTR1 TMED3 EIF4A3 ITFG1 VMP1 PSMB4 METRN COX16 BCL2L12 YEATS4 MPV17 CALU AGFG1 SPCS3 PHF23 STRN4 MAP2K1 KHDRBS1 HSP90B1 POLR3H RAB5A EIF5A ANAPC7 RNF181 ARPC5 ATAD3A PLK1 NOL11 YWHAG ARFIP2 PMPCB PET117 SLC25A11 ALG3 MARS1 EIF3G LDHA RRP1B MAP1LC3B SMIM7 CDC20 LARP1 RAC1 MVK CD59 PARP4 BZW1 MRPS26 CKLF PSMB7 EIF3F STARD7 RPS24 NTPCR TMEM160 CDK4 RCL1 COX8A ARPC1A EBPL RPL32 UBALD1 USF2 MAEA HIGD1A HSD17B4 PWP1 IARS1 ATP5MJ CSTB RNPS1 PNN KAT2A PRPF19 CTSD PHB1 PIGY ESYT1 RABAC1 DNPH1 ATP6V1G1 ERGIC3 NUBP1 CETN2 PAGR1 CSNK1A1 PIN1 THAP11 BUB3 GRSF1 USP22 MPDU1 NIP7 RPS12 ERP44 POP7 PABPC4 SLC25A39 PPIB MT-CYB PTMA MRPS14 EFTUD2 MAP2K2 AKT1 HDAC3 TMEM123 BRI3 EDF1 TSPAN3 OCIAD1 CST3 LIPA KXD1 ARPC5L UBL5 MZT2A VAMP3 SDHAF2 SF3B1 STT3B RNF130 MTPN PSMD9 RAN SF3B5 EEF2 MRPL36 BECN1 SUPT16H DAGLB SKP1 BCLAF1 CCT3 PYURF MRPL4 CORO1B PAIP2 NFE2L1 CD151 POGK DLD B2M PSMD13 DNAJA1 RHOG MT-CO3 MT-ND3 RPL26 PSMG1 SPCS1 APTX UBE2D2 COX20 USB1 UQCRC1 NONO PSMD2 PDLIM1 UBE2S SERBP1 NT5DC2 FIBP SEC11A HSPA4 MPLKIP UBE2E1 NAP1L1 CCT6A EXOSC7 LMAN2 TMED4 HSP90AA1 WDR45B C14orf119 MT-CO1 DMAC2 PA2G4 HNRNPAB DDX56 PSMA6 SMG5 KLC1 PSMD4 TCTN3 TRAF7 ATP1B3 MICU2 MRPL41 TIMM8B YWHAH TMEM258 UBE2Q1 GSK3A DPM3 ESRRA RUVBL1 ATP5F1E BNIP3 H2AX GTF2H5 SRP14 MCM5 LYPLA1 DDX17 MAPK9 FKBP8 IDH3B SNAP23 MATR3 RPS19 ARF6 POLR2B ATP6V0E1 RPLP1 ATXN10 DRG2 MARCKSL1 LRPAP1 EIF4B PNPLA2 RANBP1 MORF4L2 NGRN STAU1 RPS14 UBA3 GDI2 KLF16 LAMP1 TMEM126B MCM7 SREBF2 ADIPOR1 MTHFD2 TMBIM6 MYCBP NDUFA9 UTP18 LRRC8D PRR13 SET CCNB2 SLC30A5 STK24 NDUFA7 SNAP29 PAICS RAB7A SMIM15 RPS29 NENF ZC3H7A CDK2AP1 ITGAE CGGBP1 RNF187 SAPCD2 TMEM14B COLGALT1 YWHAQ ENO1 TMED9 CCNDBP1 GRINA UPF1 MRPL27 CD320 CHCHD3 VEGFB RER1 CAP1 MCTS1 PPP1R8 YWHAZ RRS1 CALR RPL36 SCP2 SRP72 ZDHHC5 TIMM13 TMEM161A TEX264 SENP3 CDC34 MINPP1 RBM15B PIGT GPS2 PLD3 MT-ND5 ZNF598 CSTF1 ARLN SDCBP CCT8 MAT2A CREG1 SSU72 ATP6AP1 BLVRA CTPS1 VCF1 CLPP JUND COMMD7 OSBPL9 HNRNPA0 HIGD2A TMEM219 HSD17B11 RAB2A RPL13A PPP4R1 TMEM43 ATP5MG POLR1D USP1 CALM1 IPO4 ACLY UQCC4 PPP6R1 NDUFV1 RHBDD2 SCD AASDHPPT NPM3 DYNLRB1 KLHDC3 MRPS6 PSME1 LONP1 SLC2A4RG EIF4A1 SAAL1 AARS1 HDGF FASTKD4 RANGAP1 PLOD1 PTTG1IP ARL6IP4 WSB2 NUCLEOLIN PPP1CA SRP19 RRAGA NT5C3B MRPL42 ELOB COA3 FDPS SRPRB HSP90AB1 MPRIP GRWD1 CUL3 MTDH B4GALT3 TSN CLTC GNA12 M6PR UBC RPSA RTF2 KTN1 CHTOP COX6A1 MYL12A COMMD9 RAB8A VDAC2 NARS1 MRPL23 TRAF4 UQCR11 RAB14 ST13 ADSL POLDIP2 CSNK1G2 PEA15 TCEAL8 ACTR10 LGALS3BP ZYX TUBB4B GMPR2 SLC2A1 PACSIN2 TRPC4AP SHLD2 GPX4 UBE2L3 HNRNPU ATAD1 GTF3C6 FTL RPS8 TLE5 NIT2 CHLSN MYO1B PTMS RAB1A HACL2 NUP54 TIMM17B RBBP7 TOMM20 NDUFS5 PDIA3 FARSA PPP1R14B BYSL MDH1 ZNHIT1 TAF10 TIMM50 PGM1 MDH2 PIP5K1A DAZAP2 RARS1 SPTSSA MEA1 MAT2B CTSC FAM209A BCCIP MPHOSPH6 DPH3 OAZ1 DDX23 OS9 SF3B2 MMADHC NEDD8 PAFAH1B3 RPL15 SLC5A3 TARDBP PMPCA SIVA1 EXOC7 CCDC85B POLR2E PPP1CC MRPS21 NDUFB3 CBX3 NANS ETF1 ATF4 CAPZB SMIM20 GLT8D1 DCTPP1 TUFM ID1 BACC1 EI24 MKNK2 FH VKORC1 POLR1C WDR3 MORF4L1 IK FASN PDHA1 RPL19 LBR DDX41 POLRMT CCT7 GDI1 HSPE1 UBA2 RTN4 ATP5F1B MARCHF5 HUWE1 RPL17-C18orf32 PSMD3 RPL17 SRP68 PSME2 MRPS2 RNASEK MRPL11 SETD3 CHMP1A POLD2 POLR2C UBE2Z PRORP CASC3 NDUFAB1 ELOVL5 DEGS1 IDI1 HMGB1 NDUFS7 CNPY3 BOD1 ZMAT2 FKBP4 DDB1 ACTR3 TRAPPC3 EIF3D TOMM6 NDUFB2 EWSR1 GNPTG PDIA6 NHP2 PIGK ANXA5 HIBCH MRPS7 ISOC2 ITPA BTF3 TM9SF2 AGPAT2 ECHDC1 CENPA RSL1D1 NAPA COPS7B COPS6 RBM14-RBM4 ATAD2 MRPL12 CIAO1 STAMBP ACADVL CALCOCO2 HNRNPC H2AZ2 TMEM205 GCLC RPP25L RBM12 AKR7A2 RPL37A PPP2R1A MT-ND4 TMEM120A PHF5A ATP6V1B2 CYCS SMAD4 DUS1L IARS2 EPN1 MTCH2 PFN1 NOSIP RAB4A C1QBP SNX17 NDUFB10 TXNDC12 ILF2 ACTR2 BIRC5 APLP2 NDUFS8 AIMP2 PTPA WDR26 TRA2B RPL10 ARL6IP5 RAB1B MKRN2 SMPD4 YTHDF2 EIF4EBP1 FUS YKT6 HNRNPH2 COX5B H1-10 POLE4 GNAS TM9SF3 TSR3 G6PD PSMD8 SEPHS1 EXOSC5 LAPTM4B VCP AURKAIP1 APH1A AK2 GRB2 NOLC1 HAX1 PSMB2 TSFM COA8 KPNA4 CLEC3B PRELID1 DUT PAPOLA HIBADH UBA1 MAP4 ERH FAM174C CDC50A PGAM1 ZMPSTE24 PMF1-BGLAP RBCK1 P4HB TLN1 SPR SMYD5 CCDC167 PSMB1 MRPL9 TAF7 EIF3I CPSF3 PGD IMPDH1 PLRG1 RPS11 CLPTM1L NRDC SNX6 CORO1C HSPD1 SDHB CFL1 ATP2A2 PKM ARL8B PDCD6 ARL2BP KDM1A MANF PSME3 CSDE1 B4GALT2 MRFAP1L1 YDJC DAZAP1 NIBAN2 CTNNB1 TM2D2 DDX5 KDELR2 HMGA1 NUTF2 ZPR1 RPL22 MRPS27 PHPT1 RPL18 LRRC24 NIPSNAP2 SERPINH1 XRCC6 FASTK DDX42 TXNRD1 GLUD1 IMP3 FAHD1 VPS72 COA4 SDF4 DPH5 SSBP4 ADRM1 NR2F6 NDUFA12 NEDD8-MDP1 HMGN1 SEPTIN9 MRPL46 CKAP4 ARHGDIA MYL6 COX6B1 PSMC2 EIF2AK1 ANAPC11 ADAM10 CYSTM1 SAE1 VPS4A UBE2J2 MIEN1 TXN2 XRCC5 DRAP1 PABPN1 QARS1 TOMM40 PFDN2 CKLF-CMTM1 PPIF MRPL18 PRR7 SIGMAR1 DHCR7 PGP BCS1L DYNLT1 UBL7 DAPK1 CRTAP ABCF2 ENSA WDR77 PDCD2 POLE3 KIAA0930 ATP6V0D1 HNRNPF RBM17 DKC1 KCTD5 NUCKS1 NIFK MGST3 RAD21 TCF3 HSPA5 SRSF1 ZFAND6 MRPL38 RPS23 TSEN15 MRPL58 IMP4 SH3GL1 BAX MRPL37 FLNA EGLN3 PDHB GTF3C2 PGRMC2 NCOA4 NDUFAF3
Column: media-4.xlsx-Sheet_1_-_ranking-Unnamed_1

Genes (28): SLC2A1 SRRT POGK MRPS16 GAPDH CD46 PSMB2 GNPDA1 PRR13 COPS5 PMPCB IDI1 AK2 SLC35B2 DKC1 PARP4 TXNDC9 NIP7 ZNF580 SLC30A5 GSR RNF167 MRPL30 FKBP4 ORMDL1 TPI1 AHCYL1 GTF3C2
Column: media-5.xlsx-Sheet_1_-_ranking6-TRUB1-Annotation

Genes (152): ZMAT2 CTSC SDHAF2 LAMP1 HNRNPA0 RPLP1 HSP90AB1 MAP2K2 HDGF DIABLO MCM7 STRAP RANGAP1 SLC2A1 SCP2 FKBP4 NOLC1 TOMM20 PGD PPP2R1A TARDBP DCTPP1 ADSL PFN1 RTN4 PA2G4 PCBP1 RPL17-C18orf32 PMPCA HSPA5 CENPB EBPL CHTOP ODC1 ARL6IP4 FASTKD4 CHCHD3 PSMD2 YWHAZ CALU EIF3F DDX17 HMGCR SCD BAX UBA1 RPL17 TMBIM6 ABCF2-H2BK1 JUND TSR3 GSK3A SLC30A5 PLD3 RPL19 DUS1L STRN4 PABPC4 BCL2L12 CAP1 GLRX3 HIGD1A NIP7 ARF6 GTF3C6 PSMD8 PSME2 PPP2CA EIF3A GOT2 KHDRBS1 RBM14-RBM4 MAP4 CCT7 RCL1 TM9SF3 DDX5 TPM4 PPIB H1-10 GRB2 POLDIP2 WDR77 MRPL38 TXNRD1 CCDC85B MRPL41 SLC2A4RG MRPL11 STARD7 ISOC2 PMF1-BGLAP ATP5MJ M6PR UQCRC1 LAPTM4B MAZ CYCS DEGS1 MTHFD2 AKT1 LONP1 PDLIM1 NDUFAF8 TLE5 MRFAP1L1 GPX1 HNRNPH2 GNAS EI24 UBE2D2 GHITM RNF187 APLP2 PDHA1 ETF1 ABCF2 PPP1CA PFDN1 SSU72 PMF1 PSAP THAP11 RPL13A NANS HMGA1 PRR13 NT5C3B DPH3 ILF2 PKM IPO7 AK2 CPSF3 NRDC RAB10 CKAP4 DHCR7 SLC3A2 PTDSS1 RRP36 STK24 ATP2A2 GPX4 RNF167 CLPP UBE2S DAZAP1 RPL37A C1QBP RBM4 SLC25A39
Column: media-6.xlsx-HyperII_genes-Gene; media-6.xlsx-hyperII_psi_positions-Annotation

Genes (29): STRN4 PTMS TLE5 PPP4R3B LAPTM4B MRPL46 CENPA SNAP23 PAPOLA KLF16 SEC23IP HNRNPA3 BCCIP CALCOCO2 SET KPNA4 NUTF2 MINPP1 MTPN PDLIM1 ATAD2 IPO7 DAZAP1 CGGBP1 HSD17B11 SLC25A1 DRG2 EIF3A SMAD4
Column: media-7.xlsx-Sheet1-Annotation

Paper: PMC11100687
